Paper: PMC12771841
Source: Rummagene, which extracts columns of genes from supplementary tables. Genes are given as human symbols even where the study used another organism, and not in the table's order.

Column: 12967_2025_7509_MOESM2_ESM.csv--Top_Marker_Genes
Genes (18): CCL5 CD83 CD8A FABP1 FCER2 GNLY GZMK HOPX IL23R IL7R JCHAIN KRT18 LYZ MEF2B PDCD1 STMN1 TNFRSF13B XCL1

Column: 12967_2025_7509_MOESM3_ESM.csv--Gene
Genes (43): C1QA C1QB C1QC C3 C5 CCL2 CCL20 CCL3 CFB CFD CTLA4 CXCL1 CXCL10 CXCL11 CXCL2 CXCL9 DEFB4A FOXP3 GBP1 IFIT1 IFIT2 IFIT3 IFNG IL10 IL13 IL17A IL17F IL17RA IL17RC IL1B IL4 IL6 IRF1 ISG15 MX1 NOS2 OAS1 OAS2 PDCD1 PTGS2 STAT1 TGFB1 TNF
